Paper: PMC4365012
Gene lists read by software from the paper's tables and supplementary files (Rummagene). Names were converted to human gene symbols, whatever the organism studied; row order is not kept.

Column: pone.0118424.s003.docx-0-Protein
Caption: than the other factors (only 88.5% sequence identity on the amino acid level, see **S1 Table**)  Sequence identity between the marmoset and human reprogramming factors SOX2, OCT4, KLF4, c-MYC, LIN28 and NANOG on the amino acid level.(DOCX)  Click here for additional data file
Genes (5): KLF4, LIN28A, NANOG, POU5F1, SOX2
